Paper: PMC2753388
Source: Rummagene, which extracts columns of genes from supplementary tables. Genes are given as human symbols even where the study used another organism, and not in the table's order.

Column: v1.xml-Table_2-Unnamed_0
Genes (19): OAS2, GBP5, EPSTI1, SP110, ETV7, HK2, NT5C3A, OAS1, IFNLR1, PML, MX1, HERC6, ZC3HAV1, SAMD9L, ISG15, OASL, HERC5, SECTM1, IL1RN

Column: v1.xml-Table_3-Unnamed_0
Genes (28): NEURL3, SAMD9, SOCS1, HELZ2, IFI44L, TREX1, SDS, MAB21L2, CALHM6, BATF2, CX3CL1, RNF24, SLFN5, LAMP3, NOD2, IFIT3, GBP1, GBP4, USP42, CCL8, IFI16, ANGPTL1, ISG20, CYP1B1, HES4, USP18, IFI44, CXCL9
